Gene lists read by software from the paper's tables and supplementary files (Rummagene). Names were converted to human gene symbols, whatever the organism studied; row order is not kept.

Genes (491): GMPPB, ZNF791, RPL36AL, C4B, CLPTM1, GLB1L, FMNL1, PCNX4, PCOLCE, SLC25A26, TTC38, PPCS, MRPL48, TNIP1, UCP2, PPP1CA, LENG8, ERBB2, SYNGR2, SMDT1, FXR1, NTM, MYO5A, IFI27, PRPF19, TXNDC11, CRIP2, PDGFD, ZNF124, SASH1, SCFD2, C12orf60, TIPE3, CCL2, NCF1, CCND1, SLCO2A1, MSANTD1, CD36, DNM1, FCGRT, SOS2, TPSB2, GLRB, SPP1, SIVA1, GPER1, DLG2, CES1, FANCI, GYS1, EIF3CL, GLRX, GYG1, BCORL1, DEGS2, ZCCHC8, XRCC3, PALD1, ATP5MK, GCH1, AQP1, UPF2, APC, UBA52, MRGPRF, BGN, LDLRAD2, KRT18, PIM2, RNF166, ARHGEF1, HLA-DQB1, ZNF595, C4A, RYR2, PSCA, FAM13B, IQGAP1, SLMAP, DNAAF1, PCYT2, RPS3, SRSF4, CAPN7, TFF3, EHD1, CST5, CLDND1, MACROD2, ADAMTS17, ZFP36L1, H2AJ, MT-CO1, PPARG, PCED1A, PODXL2, GRB7, MARK3, EIF2B5, MPG, RAD9A, SLCO5A1, CD14, MAP4K5, CD52, PFN1, C1QC, SGCD, ATR, PPP1R12C, GNPAT, NTNG2, KMT2A, PDZD11, SF3B6, TM6SF1, TAF15, CD74, HNRNPH3, OS9, PPP2R3C, R3HDM4, FRMD4A, LRRC26, CD55, MT-CO3, PRKCI, SMAD7, NPIPB12, TMEM132A, CLDN4, AP3B1, ORAI1, TAF5, CALR, NUP188, SHOC1, MPPE1, HSPB1, ECM1, LGALS1, IRF3, TUFM, LRRC15, RHOF, TOR3A, MPRIP, HLA-DQA1, VIL1, APOE, EMC3, PUM1, BPTF, CERS4, FYCO1, ANKDD1A, HYAL2, ANO2, MAN2B1, CLIC1, COPS7B, CAMK2G, DENND1B, ZNF217, COL6A2, S100A14, GNB1, COL5A1, CA10, SLC61A1, SGPP1, PDZRN4, RTL8C, MMP9, RPL36, MED15, PARP8, USP32, GPR82, WNK1, SEMA6B, NEDD9, C6orf62, ISLR, CD37, PTPN6, RPS14, HLA-DOA, ZNF142, DOCK9, ARRDC1, EVA1B, COL15A1, WDR26, AP3M1, STEAP1B, COL5A3, LMAN2L, COL1A1, PLCL1, GABRD, CDC20, NPM1, DHCR7, CPB1, RPS21, PSME1, C1QB, KRT8, TRAPPC6B, RPL10, GNAQ, ABCA2, LRRC75B, NHERF2, MZB1, MRPL52, CLDN3, MT-CO2, SLA2, FXR2, THY1, CTSB, SCN1B, EOMES, TBX2, VAPA, LPAR5, WNT11, IBA57, ICAM1, SPARCL1, GRAP2, HFM1, H2AC19, CDYL2, KDM4B, FHOD1, TFIP11, SOX4, TUBA4A, GAPDH, ABCA3, CPA6, H2AC18, ZFYVE28, COTL1, TCF25, HOXC4, VSTM2A, RALGAPB, EMCN, VAV1, MSMB, SCAND1, TMSB10, AKAP13, NACC2, PTPN9, RPLP1, ZFP90, HLA-DRB5, PIBF1, REDIC1, C2, CILP2, TBXAS1, PDE3A, A2M, TTC21A, IL1RN, MGLL, SYNGR3, SEMA3F, TMEM260, ITGAX, MMP11, CENPK, CCDC107, NPIPB5, BLNK, TAGLN2, AGR2, CIRBP, HMGA1, INPP5D, ZFPM1, RTL8B, ZFP36L2, SPINT1, SP140L, MRI1, CPAMD8, PMFBP1, IL10RA, SNRNP200, DGAT2, RPL8, GPNMB, SH3GLB1, SLC27A4, ACTB, SFRP4, AGPAT4, STX10, TIMM17B, LYPLA2, C1S, SPATA2, VRK2, TFF1, NEK1, UBE2S, SPPL2B, VPS8, ADAMTSL1, HLA-DQA2, ABHD17A, ZNF491, ATP2A3, ANKRD28, XPOT, CCDC159, PGK1, SLC15A3, GLTP, TESMIN, SLC25A3, PLA1A, MCTP1, TAP1, HPCAL1, IQGAP2, MRPL27, VPS50, SREBF1, SHANK2, S100P, TBL1X, RPL19, UFD1, RPL35, TDP1, MARCHF7, FUCA2, GSK3B, NSRP1, HNRNPDL, PDCD10, LUM, JAKMIP1, SLCO2B1, CD81, TTC1, ADAMTS18, MGP, RAB5IF, IL24, CELF2, CYP11A1, TTC19, MXD4, MPP7, ENG, CTIF, CHMP7, OLR1, C1QA, PDGFRB, PI4KA, SLC39A1, SAMM50, GLUD1, CXXC5, NECAB3, CCM2, IGFBP5, PPP1R9B, TNFRSF10C, PRXL2C, LRRC71, S100A4, TEAD1, SORBS3, POSTN, PTPRD, ITGA11, COMP, CLCN7, SSR4, UBR1, ZSCAN12, CDH18, ZZEF1, STAB1, KIAA0825, DOT1L, RAB22A, PITPNC1, EXOC2, MCTP2, AEBP1, NFKB2, LRRC37A, IL32, AXL, TCHP, TMEM37, EIF3C, ZNF394, SPCS1, RASGRP2, ITM2B, ZNF79, EZH1, CYBA, TRPM2, AP1S1, NR1H3, ATAT1, MYCBP2, TAFA2, ZNF813, AURKA, COL11A1, TFB2M, SPON2, MPHOSPH9, SMIM8, PTK2B, PSMD13, RBM38, GUCY1B1, CSF1R, CEP128, FCHSD2, SERINC2, H1-10, PLXDC2, EEF1A2, DPEP1, TMC6, NEURL1B, SPDEF, CHCHD10, MAP3K11, RPS18, CPE, HLA-DRB1, CAPG, HEXIM2, GPR75-ASB3, CINP, TG, STK39, SEPTIN6, BCAT1, DACH1, CD68, PODN, CLK1, PRSS8, FXYD3, CALML5, COL1A2, FTL, CPM, SEC61G, DEGS1, JAG2, ADAP2, TTC17, BLMH, KRT19, ELF3, CD79A, ID3, IPO7, CLPTM1L, SRRD, ZG16B, MDH2, ADPRHL1, DTNBP1, NADSYN1, AZGP1, MSLN, PTPRE, NHERF1, ELP4
Column: NIHMS1536533-supplement-13.xlsx-Sheet1-Supplementary_Table_13_Differentially_expressed_genes_between_different_breast_cancer_assigned_cell_types_after_light_binning
Caption: 75.5% of bins driven by DE genes (Fig. 2c, Supplementary Fig. 7c, Supplementary Tables 12–**13**)

Paper: PMC6765407
